Paper: PMC5963048
Gene lists read by software from the paper's tables and supplementary files (Rummagene). Names were converted to human gene symbols, whatever the organism studied; row order is not kept.

Column: 13018_2018_Article_797.nxml--Gene
Caption: (Thermo Scientific). The expression of glyceraldehyde-3-phosphate dehydrogenase (GAPDH) of each sample was set as **1**  The list of primers used in this studyMMP1ReverseMMP3MMP13ADAMTS4MMP2MMP9ADAMTS5COL2A1ACANSOX9
Genes (10): ACAN, ADAMTS4, ADAMTS5, COL2A1, MMP1, MMP13, MMP2, MMP3, MMP9, SOX9
